Paper: PMC12674729
Source: Rummagene, which extracts columns of genes from supplementary tables. Genes are given as human symbols even where the study used another organism, and not in the table's order.

Column: skaf397.nxml-Table_1-Abbreviations
Genes (11): ADRA1A EGR2 FGF10 CALB1 TCIM CNDP1 ACTB ROS1 EDNRA STAP1 GPR68

Column: skaf397.nxml-Table_2-Antibody_name
Genes (11): TJP1 RBMY1A1 TJP2 LMCD1 TMEM134 SYNPO SYNPO2 MCU PUS7L PLOD3 ME1
